Paper: PMC13712624 (part 1 of 3)
Gene lists read by software from the paper's tables and supplementary files (Rummagene). Names were converted to human gene symbols, whatever the organism studied; row order is not kept.

Column: pone.0356328.s009.xlsx-Healing_top1000-ensembl_id
Genes (770): ABCA4 ABHD10 ABRAXAS1 ACKR4 ADAM12 ADAM28 ADAMDEC1 ADAMTS3 ADGRE1 ADGRE3 ADH5 ADORA3 AGMAT AHDC1 AIF1 AKAP19 AKR1C3 ALCAM ALOX5AP ANGPTL1 ANKZF1 ANLN ANO3 ANXA5 AOAH APBB3 APIP APLN APOBR APOC1 APOE AQP9 ARHGAP11A ARHGAP9 ARHGDIB ARL11 ARL14 ARL2BP ARRDC1 ARSL ASNS ASPHD1 ATAD2 AURKA B3GALNT1 B3GNT3 B4GALNT3 BAALC BACC1 BATF BCAM BCAT1 BCHE BCL2A1 BEND6 BEST3 BID BIN2 BIRC5 BLOC1S6 BMP4 BRCA2 BST1 C16orf54 C1QA C1QB C1QC C1QTNF7 C1orf162 C3 C3AR1 C5orf63 CACNA1E CACNB3 CACNG4 CALB2 CALHM6 CAMK1G CAPN6 CARD16 CASP3 CASP5 CASS4 CATSPER1 CBR3 CBX3 CCDC78 CCL17 CCL18 CCL22 CCL24 CCL8 CCN4 CCNA2 CCNB1 CCR1 CCR2 CCR3 CCR5 CCZ1 CD14 CD163 CD180 CD209 CD226 CD28 CD300A CD300LB CD300LF CD48 CD52 CD53 CD69 CD79A CD80 CD84 CD86 CDC25A CDC25C CDCA5 CDK1 CDKN3 CEACAM21 CEACAM3 CEACAM7 CENPQ CENPW CES1 CFAP251 CFAP45 CFAP53 CFAP96 CHIT1 CHML CIBAR1 CKLF CKS2 CLEC10A CLEC2B CLEC4C CLEC4D CLEC4E CLEC5A CLGN CMBL CMKLR1 CMTM2 CNKSR3 CNP CNTNAP3 COL10A1 COL22A1 COL24A1 COL5A2 CORO1A COTL1 COX11 COXFA4L3 CPE CPVL CR1 CRNN CRYAB CSF1R CSF3R CTHRC1 CTSB CTSC CTSH CTSK CTSS CWF19L1 CXCL1 CXCL13 CXCL5 CXCL6 CXCL8 CXCR1 CXCR2 CXCR6 CXXC1 CYBA CYBB CYP24A1 CYSLTR1 CYTIP DAZL DCLK1 DCT DDIAS DEFB4B DIRAS1 DMRTA1 DNAJA4 DOCK2 DRAXIN DSEL DSN1 DTHD1 DTL DXO DYNLT2B EBI3 ECI2 EDN2 EDNRA EGF EGFL6 EIF2AK4 ELOVL2 EML6 ENC1 ENTREP1 EPHA8 ERCC6L ESCO2 EVA1A EVI2A EVI2B F13A1 FAAH FAM111B FAM216A FAM222A FBP1 FBXO44 FCAR FCER1G FCGR1A FCGR2A FCGR2B FCGR3A FCGR3B FCHSD1 FCN1 FEN1 FFAR2 FGL2 FGR FHAD1 FKBP14 FKBP7 FLYWCH1 FOLR2 FPR1 FPR2 FPR3 FRAS1 FSCN3 FTL FYB1 G0S2 GAL GAPT GASK1B GBP5 GCA GGTA1 GIMAP2 GINS1 GIPR GK GK3 GLT1D1 GMFG GNB4 GNG11 GNG2 GNG7 GPATCH11 GPC6 GPLD1 GPM6B GPR141 GPR171 GPR180 GPR34 GPR65 GPSM3 GPX8 GRIK5 GRIP2 GUCY1A1 GUCY1A2 GXYLT2 GZMA H1-3 H2AC11 H2AC12 H2AC16 H2AC4 H2AZ1 H2BC10 H2BC14 H2BC3 H3C11 H3C12 H3C13 H3C2 H3C3 H3C7 H4C11 H4C13 H4C6 H4C9 HAS2 HASPIN HAVCR2 HCAR3 HCK HCLS1 HCN3 HCST HEPH HEXB HGF HID1 HLA-DMA HLA-DMB HLA-DOA HLA-DPA1 HLA-DPB1 HLA-DQA2 HLA-DRA HLA-DRB5 HNMT HSD11B1 HSD17B11 HSD17B7 HSPB3 HYAL1 ICAM3 IDO1 IFNE IFT22 IFT70A IGDCC4 IGF2BP3 IGFL2 IGFN1 IGSF6 IKBIP IL1R2 IL2RA IL4I1 IL7R INSYN2B IRAG2 ITGA4 ITGAM ITGB2 JAML KCNA2 KCNC1 KCNE3 KCNK15 KCNK5 KDELR3 KHDC4 KLHL14 KLK14 KLK6 KLLN KLRB1 KMO KRT25 KRT27 KRT3 KRT33B KRT34 KRT7 KRT75 KRT84 LAPTM5 LAT2 LCN2 LCP1 LDHB LGALS1 LGR6 LILRA1 LILRA2 LILRA5 LILRA6 LILRB1 LILRB2 LILRB3 LILRB4 LIN37 LMNB1 LOC102724428 LOC122539214 LPXN LRG1 LRR1 LRRC17 LRRC20 LRRC25 LRRC34 LRRC75B LRRN3 LSM11 LST1 LTB LUM LXN LY6H LY86 LY96 LYPD6B LYZ MAD2L1 MAGEH1 MANEA MAP7D2 MAP9 MARCHF1 MARCO MATK MBD1 MCEMP1 MCF2L MCHR1 MCM10 MCM6 MCOLN3 MEFV MELK MEST METTL18 METTL25 MFGE8 MGAM MGAT2 MID1 MLANA MMD MME MMP11 MMP12 MMP16 MMP9 MNDA MNMIP1 MNT MOCS2 MPEG1 MRC1 MRPL11 MRPL16 MS4A4A MS4A6A MS4A7 MSR1 MSRB1 MTAP MYBL1 MYBPHL MYO1F MYO3B MYOZ1 NAAA NAGPA NAV2 NBN NCAPG NCF1 NCF2 NCF4 NCKAP1L NDC80 NEIL3 NELL1 NFAM1 NFAT5 NFE2 NFE2L3 NINJ2 NKX6-2 NLRC4 NOS1 NOTCH1 NPB NPR2 NRBP2 NRG2 NRIP3 NRK NTNG1 NUP37 OBSCN OMG OR2W3 OSBPL3 OSM OTULINL OVGP1 P2RY13 PAEP PAPSS2 PBK PCDH18 PCDHB16 PCDHGB5 PCNA PCYT2 PDPN PEX6 PGCKA1 PHF10 PHOSPHO1 PI15 PIGB PIGBOS1 PIGK PIK3AP1 PIK3CG PILRA PIRT PKIB PLA2G3 PLA2G7 PLAC8 PLCL2 PLEK PLIN2 PLN PLPP2 PLXNC1 PMFBP1 PNLDC1 POGLUT2 POGLUT3 POPDC1 POPDC3 PPBP PPEF1 PPP2R2B PPT1 PRDX3 PRDX4 PRKCB PRLR PRR9 PSD3 PTAFR PTN PTP4A2 PTPN22 PTPRC PTPRD PTPRN PWWP3B QRSL1 QSOX1 RAB33B RAB39A RAB3B RAC2 RAMACL RASGEF1B RASL10B RBCK1 RCN1 RECQL RGL4 RGPD4 RGS18 RHCG RHNO1 RHOBTB3 RHOC RHPN2 RIMBP2 RNASE1 RNASE13 RNASE2 RNASE6 RND1 RNF122 RPA3 RPL39L RPS27L RPS6KA5 RSPO3 RTP4 S100A1 S1PR4 SACK1D SAMD12 SAMSN1 SASH3 SCARA5 SCD SCG2 SCIMP SCN4B SCNN1G SDC2 SDCBP SDHD SDR39U1 SELENOP SELL SELPLG SERPINA1 SERPINB11 SERPINB13 SESN3 SEZ6L2 SFR1 SGCB SGO2 SGSM1 SHISA6 SIGLEC10 SIGLEC14 SIGLEC9 SIM1 SIRPB1 SIRT3 SKA1 SLA SLAMF1 SLAMF8 SLC16A10 SLC19A3 SLC1A6 SLC22A15 SLC22A16 SLC25A20 SLC25A48 SLC26A9 SLC35A5 SLC38A3 SLC40A1 SLC44A3 SLC4A11 SLC66A3 SLC67A1 SLC7A7 SLC8A1 SMIM10L2A SMIM44 SMOC1 SNAP25 SNORC SNRPA1 SNX20 SOWAHD SP140 SPAG17 SPI1 SPINK13 SPINK6 SPINK7 SPP1 SPRR2B SPRR3 SRGN SSPN ST8SIA4 STAB2 STAT4 STK16 STK17B STXBP1 SUCNR1 SULT1B1 SYT13 TAGAP TASL TATDN3 TBC1D3 TBC1D3E TBX19 TBXAS1 TCEAL7 TCF19 TCF7 TCN1 TDO2 TFEC TGM2 TIPE2 TK1 TLR1 TLR10 TLR2 TLR4 TLR7 TLR8 TM4SF19 TMEM121B TMEM158 TMEM163 TMEM169 TMEM176A TMEM176B TMEM26 TMEM65 TMEM71 TMPO TMSB4X TNFAIP6 TNFRSF10C TNFSF11 TNFSF13B TNFSF8 TNIP3 TP73 TPX2 TRAT1 TREM1 TREM2 TREML2 TRIM45 TRIM58 TRIM61 TRNP1 TRPA1 TRPV1 TRPV3 TSPAN11 TTK TUBA1B TUBB TWSG1 TYROBP TYRP1 UBE2C UNC50 UPK3B UPP1 USP33 VAMP5 VAV1 VCAN VEPH1 VNN1 VNN2 VRK3 VSIG4 VSIG8 VWA5A WAS WNT2 WNT3A WNT5A XRRA1 YJU2B ZFP42 ZKSCAN2 ZNF106 ZNF132 ZNF22 ZNF254 ZNF268 ZNF365 ZNF415 ZNF486 ZNF572 ZNF615 ZNF675 ZNF681 ZNF726 ZNF93 ZNG1C ZP4 ZWILCH

Column: pone.0356328.s009.xlsx-Healing_top1000-symbol
Genes (770): ABCA4 ABHD10 ABRAXAS1 ACKR4 ADAM12 ADAM28 ADAMDEC1 ADAMTS3 ADGRE1 ADGRE3 ADH5 ADORA3 AGMAT AHDC1 AIF1 AKAP19 AKR1C3 ALCAM ALOX5AP ANGPTL1 ANKZF1 ANLN ANO3 ANXA5 AOAH APBB3 APIP APLN APOBR APOC1 APOE AQP9 ARHGAP11A ARHGAP9 ARHGDIB ARL11 ARL14 ARL2BP ARRDC1 ARSL ASNS ASPHD1 ATAD2 AURKA B3GALNT1 B3GNT3 B4GALNT3 BAALC BACC1 BATF BCAM BCAT1 BCHE BCL2A1 BEND6 BEST3 BID BIN2 BIRC5 BLOC1S6 BMP4 BRCA2 BST1 C16orf54 C1QA C1QB C1QC C1QTNF7 C1orf162 C3 C3AR1 C5orf63 CACNA1E CACNB3 CACNG4 CALB2 CALHM6 CAMK1G CAPN6 CARD16 CASP3 CASP5 CASS4 CATSPER1 CBR3 CBX3 CCDC78 CCL17 CCL18 CCL22 CCL24 CCL8 CCN4 CCNA2 CCNB1 CCR1 CCR2 CCR3 CCR5 CCZ1 CD14 CD163 CD180 CD209 CD226 CD28 CD300A CD300LB CD300LF CD48 CD52 CD53 CD69 CD79A CD80 CD84 CD86 CDC25A CDC25C CDCA5 CDK1 CDKN3 CEACAM21 CEACAM3 CEACAM7 CENPQ CENPW CES1 CFAP251 CFAP45 CFAP53 CFAP96 CHIT1 CHML CIBAR1 CKLF CKS2 CLEC10A CLEC2B CLEC4C CLEC4D CLEC4E CLEC5A CLGN CMBL CMKLR1 CMTM2 CNKSR3 CNP CNTNAP3 COL10A1 COL22A1 COL24A1 COL5A2 CORO1A COTL1 COX11 COXFA4L3 CPE CPVL CR1 CRNN CRYAB CSF1R CSF3R CTHRC1 CTSB CTSC CTSH CTSK CTSS CWF19L1 CXCL1 CXCL13 CXCL5 CXCL6 CXCL8 CXCR1 CXCR2 CXCR6 CXXC1 CYBA CYBB CYP24A1 CYSLTR1 CYTIP DAZL DCLK1 DCT DDIAS DEFB4A DIRAS1 DMRTA1 DNAJA4 DOCK2 DRAXIN DSEL DSN1 DTHD1 DTL DXO DYNLT2B EBI3 ECI2 EDN2 EDNRA EGF EGFL6 EIF2AK4 ELOVL2 EML6 ENC1 ENTREP1 EPHA8 ERCC6L ESCO2 EVA1A EVI2A EVI2B F13A1 FAAH FAM111B FAM216A FAM222A FBP1 FBXO44 FCAR FCER1G FCGR1A FCGR2A FCGR2B FCGR3A FCGR3B FCHSD1 FCN1 FEN1 FFAR2 FGL2 FGR FHAD1 FKBP14 FKBP7 FLYWCH1 FOLR2 FPR1 FPR2 FPR3 FRAS1 FSCN3 FTL FYB1 G0S2 GAL GAPT GASK1B GBP5 GCA GGTA1 GIMAP2 GINS1 GIPR GK GK3 GLT1D1 GMFG GNB4 GNG11 GNG2 GNG7 GPATCH11 GPC6 GPLD1 GPM6B GPR141 GPR171 GPR180 GPR34 GPR65 GPSM3 GPX8 GRIK5 GRIP2 GUCY1A1 GUCY1A2 GXYLT2 GZMA H1-3 H2AC11 H2AC12 H2AC16 H2AC4 H2AZ1 H2BC10 H2BC14 H2BC3 H3C11 H3C12 H3C13 H3C2 H3C3 H3C7 H4C11 H4C13 H4C6 H4C9 HAS2 HASPIN HAVCR2 HCAR3 HCK HCLS1 HCN3 HCST HEPH HEXB HGF HID1 HLA-DMA HLA-DMB HLA-DOA HLA-DPA1 HLA-DPB1 HLA-DQA1 HLA-DRA HLA-DRB5 HNMT HSD11B1 HSD17B11 HSD17B7 HSPB3 HYAL1 ICAM3 IDO1 IFNE IFT22 IFT70A IGDCC4 IGF2BP3 IGFL2 IGFN1 IGSF6 IKBIP IL1R2 IL2RA IL4I1 IL7R INSYN2B IRAG2 ITGA4 ITGAM ITGB2 JAML KCNA2 KCNC1 KCNE3 KCNK15 KCNK5 KDELR3 KHDC4 KLHL14 KLK14 KLK6 KLLN KLRB1 KMO KRT25 KRT27 KRT3 KRT33B KRT34 KRT7 KRT75 KRT84 LAPTM5 LAT2 LCN2 LCP1 LDHB LGALS1 LGR6 LILRA1 LILRA2 LILRA5 LILRA6 LILRB1 LILRB2 LILRB3 LILRB4 LIN37 LMNB1 LOC102724428 LOC122539214 LPXN LRG1 LRR1 LRRC17 LRRC20 LRRC25 LRRC34 LRRC75B LRRN3 LSM11 LST1 LTB LUM LXN LY6H LY86 LY96 LYPD6B LYZ MAD2L1 MAGEH1 MANEA MAP7D2 MAP9 MARCHF1 MARCO MATK MBD1 MCEMP1 MCF2L MCHR1 MCM10 MCM6 MCOLN3 MEFV MELK MEST METTL18 METTL25 MFGE8 MGAM MGAT2 MID1 MLANA MMD MME MMP11 MMP12 MMP16 MMP9 MNDA MNMIP1 MNT MOCS2 MPEG1 MRC1 MRPL11 MRPL16 MS4A4A MS4A6A MS4A7 MSR1 MSRB1 MTAP MYBL1 MYBPHL MYO1F MYO3B MYOZ1 NAAA NAGPA NAV2 NBN NCAPG NCF1 NCF2 NCF4 NCKAP1L NDC80 NEIL3 NELL1 NFAM1 NFAT5 NFE2 NFE2L3 NINJ2 NKX6-2 NLRC4 NOS1 NOTCH1 NPB NPR2 NRBP2 NRG2 NRIP3 NRK NTNG1 NUP37 OBSCN OMG OR2W3 OSBPL3 OSM OTULINL OVGP1 P2RY13 PAEP PAPSS2 PBK PCDH18 PCDHB16 PCDHGB5 PCNA PCYT2 PDPN PEX6 PGCKA1 PHF10 PHOSPHO1 PI15 PIGB PIGBOS1 PIGK PIK3AP1 PIK3CG PILRA PIRT PKIB PLA2G3 PLA2G7 PLAC8 PLCL2 PLEK PLIN2 PLN PLPP2 PLXNC1 PMFBP1 PNLDC1 POGLUT2 POGLUT3 POPDC1 POPDC3 PPBP PPEF1 PPP2R2B PPT1 PRDX3 PRDX4 PRKCB PRLR PRR9 PSD3 PTAFR PTN PTP4A2 PTPN22 PTPRC PTPRD PTPRN PWWP3B QRSL1 QSOX1 RAB33B RAB39A RAB3B RAC2 RAMACL RASGEF1B RASL10B RBCK1 RCN1 RECQL RGL4 RGPD4 RGS18 RHCG RHNO1 RHOBTB3 RHOC RHPN2 RIMBP2 RNASE1 RNASE13 RNASE2 RNASE6 RND1 RNF122 RPA3 RPL39L RPS27L RPS6KA5 RSPO3 RTP4 S100A1 S1PR4 SACK1D SAMD12 SAMSN1 SASH3 SCARA5 SCD SCG2 SCIMP SCN4B SCNN1G SDC2 SDCBP SDHD SDR39U1 SELENOP SELL SELPLG SERPINA1 SERPINB11 SERPINB13 SESN3 SEZ6L2 SFR1 SGCB SGO2 SGSM1 SHISA6 SIGLEC10 SIGLEC14 SIGLEC9 SIM1 SIRPB1 SIRT3 SKA1 SLA SLAMF1 SLAMF8 SLC16A10 SLC19A3 SLC1A6 SLC22A15 SLC22A16 SLC25A20 SLC25A48 SLC26A9 SLC35A5 SLC38A3 SLC40A1 SLC44A3 SLC4A11 SLC66A3 SLC67A1 SLC7A7 SLC8A1 SMIM10L2A SMIM44 SMOC1 SNAP25 SNORC SNRPA1 SNX20 SOWAHD SP140 SPAG17 SPI1 SPINK13 SPINK6 SPINK7 SPP1 SPRR2B SPRR3 SRGN SSPN ST8SIA4 STAB2 STAT4 STK16 STK17B STXBP1 SUCNR1 SULT1B1 SYT13 TAGAP TASL TATDN3 TBC1D3 TBC1D3E TBX19 TBXAS1 TCEAL7 TCF19 TCF7 TCN1 TDO2 TFEC TGM2 TIPE2 TK1 TLR1 TLR10 TLR2 TLR4 TLR7 TLR8 TM4SF19 TMEM121B TMEM158 TMEM163 TMEM169 TMEM176A TMEM176B TMEM26 TMEM65 TMEM71 TMPO TMSB4X TNFAIP6 TNFRSF10C TNFSF11 TNFSF13B TNFSF8 TNIP3 TP73 TPX2 TRAT1 TREM1 TREM2 TREML2 TRIM45 TRIM58 TRIM61 TRNP1 TRPA1 TRPV1 TRPV3 TSPAN11 TTK TUBA1B TUBB TWSG1 TYROBP TYRP1 UBE2C UNC50 UPK3B UPP1 USP33 VAMP5 VAV1 VCAN VEPH1 VNN1 VNN2 VRK3 VSIG4 VSIG8 VWA5A WAS WNT2 WNT3A WNT5A XRRA1 YJU2B ZFP42 ZKSCAN2 ZNF106 ZNF132 ZNF22 ZNF254 ZNF268 ZNF365 ZNF415 ZNF486 ZNF572 ZNF615 ZNF675 ZNF681 ZNF726 ZNF93 ZNG1B ZP4 ZWILCH

Column: pone.0356328.s009.xlsx-Validation_top2000-symbol
Genes (1540): AADACL2 AADAT AASS ABCA10 ABCA6 ABCA8 ABCA9 ABCC5 ABCC9 ABCD4 ABCG4 ABHD12B ABI3BP ACAD11 ACADSB ACOT7 ACP3 ACP5 ACP6 ACP7 ACSM3 ACTA2 ACTBL2 ACTN2 ACTRT3 ACVR1C ACVR2A ACY3 ADAD2 ADAMTSL4 ADAP2 ADAT2 ADD3 ADHFE1 ADM ADRA1B AFG2A AGAP5 AGAP6 AGO3 AGXT AHCYL2 AHI1 AIFM3 AJAP1 AJM1 AK1 AK7 AKR7A3 AKT3 ALDH1A1 ALDH6A1 ALG13 ALG6 ALMS1 ALPK1 ALX4 AMACR AMER1 AMPD3 AMT AMY2B ANAPC4 ANGEL1 ANGEL2 ANGPTL1 ANGPTL4 ANK2 ANKAR ANKFN1 ANKLE1 ANKMY2 ANKRA2 ANKRD1 ANKRD26 ANKRD31 ANKRD35 ANKRD36 ANKRD36B ANKRD44 ANKRD49 ANKRD63 ANKS1B ANXA9 AOPEP AP1S3 AP2S1 APBB2 APC2 APOD APOF AR ARB2A AREG ARG2 ARHGAP24 ARHGAP29 ARHGAP31 ARHGAP42 ARHGEF26 ARHGEF6 ARHGEF9 ARID4A ARL6 ARLN ARMCX4 ARSG ARTN ASB8 ASCL1 ASPRV1 ATAD5 ATAT1 ATF7 ATM ATP11A ATP13A4 ATP6V0A2 ATP6V0A4 ATP6V1B1 ATP8A1 ATR ATXN7 ATXN7L1 AUTS2 AZU1 B3GAT2 B3GNT8 BAZ2B BBS2 BBS4 BBS5 BBS9 BCKDHB BCL11A BCL2 BCL9 BCLAF3 BCO2 BDH2 BEND4 BICDL1 BICRAL BNC2 BNIP3 BOC BOLA2-SMG1P6 BORCS7 BPIFB6 BRCC3 BRD10 BTBD17 BTBD3 BTBD8 BTC BTF3L4 BTN3A1 BTN3A3 C11orf71 C16orf90 C19orf18 C19orf67 C1QL1 C20orf96 C2CD3 C2CD5 C2orf15 C3 C5 C5orf46 C5orf52 C6orf163 C7 C7orf57 CA13 CA6 CABP7 CACHD1 CACNA1A CACNA2D1 CADM1 CADPS2 CALB2 CALML4 CAMKMT CAPN3 CAPRIN2 CAPS2 CARD11 CARF CARHSP1 CASD1 CASP8AP2 CASQ2 CATSPERZ CBLN4 CC2D2A CCDC112 CCDC125 CCDC14 CCDC144A CCDC146 CCDC15 CCDC154 CCDC171 CCDC187 CCDC191 CCDC32 CCDC7 CCDC82 CCL20 CCNA1 CCNB1IP1 CCSER1 CD24 CD274 CD300E CD7 CDA CDC14A CDC14C CDC40 CDC7 CDCA7 CDH19 CDH26 CDHR1 CDKAL1 CDNF CDON CDX1 CENPC CENPP CEP120 CEP126 CEP128 CEP162 CEP170 CEP290 CEP295 CEP44 CEP57 CEP68 CEP83 CEP97 CES4A CFAP251 CFAP418 CFAP44 CFAP99 CFH CFTR CHAC1 CHAT CHD6 CHIC1 CHKA CHL1 CHP2 CHPT1 CHRDL1 CHRNA10 CHRNB1 CHST2 CIB2 CILK1 CIMAP1D CIRSR CISH CITED1 CLCN6 CLDN10 CLDN17 CLDN19 CLDN34 CLDN4 CLDN6 CLDN8 CLEC12B CLEC2A CLEC2B CLEC2D CLEC4M CLIC3 CLK4 CLPSL1 CLVS1 CMC1 CNFN CNGB1 CNTLN CNTRL COA5 COG2 COL14A1 COL26A1 COL4A5 COL8A2 CPLANE1 CRBN CREBRF CRISPLD1 CRMP1 CROT CRTC3 CRYZL1 CSAD CSN3 CSRNP3 CST11 CSTB CSTF3 CTPS2 CTSO CUL9 CWF19L2 CXCL12 CXCL3 CXCR5 CYBRD1 CYP11B1 CYP27B1 CYP2B6 CYP2J2 CYP2R1 CYP2W1 CYP3A5 CYP4F12 CYP4X1 CYSRT1 DAPK1 DBF4 DBT DBX1 DCAKD DCD DCK DCLK1 DCN DCP1B DCT DCUN1D2 DDHD1 DDIT4 DDX10 DDX20 DDX31 DDX60 DEFB103A DEFB132 DEFB135 DEFB4A DEFB4B DEGS1 DENND5B DEPTOR DET1 DGKE DGLUCY DHDH DHX35 DIS3L DISP1 DLL3 DMAC2L DMAP1 DMD DMXL2 DNAAF10 DNAAF4 DNAH1 DNAJC18 DNAJC27 DNM3 DOCK10 DOP1A DPH6 DPYSL4 DPYSL5 DSC2 DSG3 DSTYK DTWD1 DUS4L DUSP21 DYNC2H1 DZIP3 EBF1 EBF3 EDRF1 EED EEF1A2 EEF2K EFCAB13 EFCAB7 EFHC1 EFHC2 EIF4EBP1 ELAPOR1 ELF3 ELMO1 EMB EMCN EMX1 ENOSF1 ENPP2 ENPP5 ENPP7 ENTREP1 EPB41L2 EPGN EPHA4 EPHX2 EPN1 EPS8 ERCC6L2 ERCC8 ERFE ERN2 ESPNL ETV2 ETV5 ETV6 EVC EVX2 EXOC3L1 EXOC3L4 EXOSC3 EXOSC7 EXTL2 F5 F8 FAAH2 FAM117B FAM120C FAM133B FAM13A FAM185A FAM187B FAM221A FAM222A FAM25A FAM25C FAM47A FAM76B FAM89B FAM90A10 FAN1 FANCL FANCM FAT4 FAXDC2 FBN2 FBXL15 FBXO32 FCER2 FCHSD1 FCHSD2 FER1L6 FGF11 FGF7 FGFR2 FHL5 FMO4 FMO5 FOSL1 FOXD2 FOXD4L5 FOXI3 FOXN3 FOXP1 FOXP2 FOXS1 FPR2 FRA10AC1 FREM1 FRK FRZB FUT8 FYN FZD4 GABRP GAL GALC GALM GAN GARIN5A GARNL3 GATA3 GATAD1 GCA GDF6 GEN1 GFAP GFRA4 GGA2 GGN GGTA1 GH1 GHR GIGYF2 GLB1L2 GLCCI1 GLDC GLTPD2 GLYATL2 GMPR GNG4 GNG8 GNRH1 GOLGA8O GON4L GORAB GPALPP1 GPAM GPATCH11 GPC3 GPD1L GPHN GPHRA GPHRB GPR119 GPR21 GPR31 GPR4 GPR50 GPR88 GPRASP2 GPRC5A GPX6 GRIP1 GRM5 GSDMD GSTCD GSTM4 GSTT2 GSTT2B GSX1 GSX2 GTF2H2 GTF2IRD2 GULP1 H2BC17 HACD3 HAND1 HAPLN4 HBB HDGFL1 HEATR6 HELLS HELQ HEPHL1 HERC2 HERC6 HES6 HES7 HGFAC HIBCH HIPK4 HK2 HLF HLTF HMBOX1 HMGN2 HMGN5 HMOX2 HMX2 HNRNPA1L2 HOXB8 HOXB9 HOXC6 HPCA HPCAL1 HPGD HPS3 HPS4 HS3ST1 HS3ST3A1 HSPBAP1 HTR1A HTR1D HYKK ICA1 ICA1L ICAM4 ICAM5 IDE IER3 IFI44 IFI44L IFT122 IFT172 IFT38 IFT80 IFT88 IGF1 IGFBP2 IGFBP5 IGFL2 IGFL4 IGIP IGLL1 IKZF5 IL1A IL1RN IL20RB IL36A IL36G IL4 IL7 IMMP2L INSC INTS4 INTS6L INTU IQCB1 IQGAP2 IRAK1BP1 ISG20 ISL2 ITFG2 ITGB7 ITGBL1 ITIH4 ITPR1 JAM2 KANSL1L KASH5 KAT14 KAT2A KAT6A KAT6B KAT7 KBTBD3 KCNJ2 KCNJ4 KCNK12 KCNQ1 KCNS1 KIAA0586 KIAA0753 KIAA0825 KIAA1328 KICS2 KIF17 KIF27 KIF2B KIR2DS2 KIT KIZ KLF1 KLF12 KLHDC1 KLHL3 KLK10 KLK12 KLK4 KMT2A KMT2E KNTC1 KPNA5 KRABD4 KRIT1 KRT13 KRT16 KRT17 KRT2 KRT6B KRT73 KRT75 KRT77 KRTAP1-4 KRTAP4-9 KRTAP5-5 KRTAP6-2 L2HGDH L3MBTL4 LAGE3 LAMA2 LAMB4 LCE3A LCE3E LCN12 LCN2 LDLRAD1 LEF1 LETMD1 LGALS9C LIAS LIFR LIN52 LIPG LIPH LIPM LITAFD LMLN LMOD1 LMOD2 LOC105379585 LONRF1 LRCH1 LRFN2 LRIG2 LRIG3 LRP4 LRP6 LRRC28 LRRC37B LRRC39 LRRC49 LRRC70 LRRC74B LRRCC1 LRRK2 LTF LUC7L LY75-CD302 LYPD5 LYPD6B LYPLAL1 LZTFL1 MACROD2 MAFF MAFG MAGOHB MALL MAN1C1 MAOA MAP2K5 MAP2K6 MAP4K3 MATN2 MBD5 MBTD1 MCM8 MCOLN3 MCTP1 MDM4 MDN1 MEF2C MEFV MEIS1 MEIS2 MEOX2 METAP1D METTL15 METTL17 METTL25 MFAP4 MFSD8 MGP MICU3 MIPOL1 MIS18BP1 MISP MITF MLANA MLLT10 MLLT3 MMP1 MMP23B MMP7 MMS22L MNS1 MOB1B MPC1L MPDZ MPHOSPH9 MRE11 MROH2A MRPS27 MRPS31 MRRF MRTFB MSH5 MSI2 MSS51 MSTO1 MTBP MTERF2 MTMR8 MTR MTRES1 MTUS1 MUC2 MVB12B MXRA5 MYCBP2 MYCT1 MYF5 MYH11 MYLIP MYO5C N4BP2L1 N4BP2L2 NAALADL2 NADK2 NAF1 NAGS NANOS3 NAP1L1 NAPB NAPEPLD NBEA NCAPD3 NDUFAF5 NDUFAF6 NDUFB3 NEBL NECAP1 NEGR1 NEIL1 NEK3 NEMP1 NEO1 NEUROD1 NEUROG3 NFE2L3 NFIA NFIB NFIX NFXL1 NGDN NGF NHLRC3 NHS NIBAN3 NKX2-2 NKX2-3 NKX2-5 NMNAT3 NOD1 NOL8 NOM1 NOSTRIN NOX1 NPIPA1 NPIPA5 NPIPA7 NPIPB3 NPIPB5 NPIPB8 NPL NR2F2 NR3C2 NRDE2 NRGN NRN1 NSL1 NSUN3 NSUN7 NTRK2 NUAK1 NUP43 NVL NYAP1 NYNRIN OARD1 OLFM2 OMD OPHN1 OR10H4 OR2L8 OR3A2 OR52K1 ORC3 ORMDL1 OSGEP OTUD6A OXA1L P2RX7 P2RY14 PACRGL PAN2 PAQR5 PARD3B PARD6A PARM1 PARP16 PARP2 PARP8 PAX5 PAX8 PAX9 PBX1 PCBD2 PCCA PCDHB12 PCDHB13 PCDHB14 PCDHB15 PCDHB4 PCID2 PCLO PCMTD2 PDCL2 PDE4D PDE5A PDE6G PDGFD PDLIM7 PDZD2 PECR PELI2 PEX1 PGAP1 PGC PGF PGLYRP4 PHC3 PHF12 PHF14 PHF21A PHF21B PHF3 PHF8 PHKA2 PHLDA1 PHLDA2 PHOSPHO2 PI3 PIBF1 PIGL PIK3C2B PIK3C2G PIK3R1 PIP PIP4P2 PIRT PITX2 PKD2 PLA2G2A PLA2G2C PLAAT1 PLAGL1 PLAUR PLCB1 PLCB4 PLEKHH1 PLEKHH2 PLGLB2 PLLP PLN PLSCR4 PMEL PMS1 PMS2 PNISR PNLIPRP3 PNMA6A POC5 PODN POFUT3 POGLUT1 POLA1 POLA2 POLE POLG2 POLN POM121C PON3 POT1 POU4F1 POU4F3 PPARGC1A PPIF PPM1L PPP1R12B PPP1R3G PPP2R5B PPP3R2 PPP4R4 PRB3 PRCD PRDM14 PREX2 PRG2 PRG3 PRICKLE1 PRIM2 PRKAG2 PRKAR2B PRKCG PRKD3 PRKG1 PRKN PRM3 PROS1 PROSER1 PRPF3 PRR36 PRR4 PRR9 PRSS8 PRUNE2 PSG3 PSIP1 PTAR1 PTBP2 PTCD2 PTCH1 PTER PTGER3 PTHLH PTPRM PUS7L QPCT QRFPR QSOX1 RAB20 RABGAP1L RAD54B RADX RAET1G RALGAPA2 RAP1GAP RAPGEF6 RAVER2 RAX RBM12B RBM28 RBM38 RBM41 RBM43 RBMS3 RBMXL2 RBP1 RBSN RCAN1 RCBTB1 RCOR3 RECK REEP2 RELL2 RERG REV3L RFT1 RFX3 RFX7 RGL1 RGS2 RGS20 RGS5 RHCG RHOD RHOF RIC3 RIMBP2 RIMS2 RLN3 RMDN2 RMP64 RNASET2 RNF121 RNF125 RNF146 RNF180 RNF222 RNF223 RNPC3 ROR1 RPAIN RPGRIP1L RPIA RPP38 RRAGB RSKR RSPH9 RTBDN RTL8C RTTN RUFY3 RUMY4 RUNX1T1 RWDD2B S100A12 S100A7A S100A9 S100PBP SACK1A SAMD9L SARDH SAXO6 SCAF8 SCAI SCAND1 SCARA3 SCGB1D2 SCGB2A2 SCIN SCML1 SCML2 SCNM1 SCNN1D SCPEP1 SCRT2 SCUBE2 SEC14L4 SEC31B SEC61A2 SELENOP SEMA4D SEMA6D SENP1 SEPSECS SERPINA1 SERPINA12 SERPINA2 SERPINB1 SERTAD4 SESN1 SETDB2 SETMAR SFMBT1 SFPQ SFRP2 SGK3 SH2D2A SH3BGRL2 SH3BGRL3 SH3TC1 SHD SHMT1 SHPRH SIGLEC15 SIX3 SLAMF7 SLC10A5 SLC11A2 SLC12A2 SLC13A5 SLC16A14 SLC1A3 SLC22A11 SLC22A8 SLC24A5 SLC25A12 SLC25A27 SLC25A40 SLC2A12 SLC2A9 SLC34A2 SLC38A9 SLC4A3 SLC5A2 SLC5A5 SLC60A1 SLC6A2 SLC75A1 SLC7A2 SLC9A9 SLC9B2 SLCO3A1 SLF1 SLF2 SLIT2 SLIT3 SLPI SLX4IP SMAD1 SMARCA2 SMARCAD1 SMIM45 SMIM8 SMN1 SNCB SNTB1 SNX27 SOSTDC1 SOWAHB SP100 SP4 SP5 SPACA7 SPAG17 SPARCL1 SPATA25 SPATA6 SPATA6L SPATA7 SPDYE4 SPIB SPICE1 SPIDR SPIN3 SPINK6 SPOCD1 SPOP SPRR1B SPRR2B SPRR2F SPRR3 SPRR4 SPRY1 SPTLC3 SRD5A1 SREK1 SRGAP2 SRGAP2B SRL SRSF1 SSBP2 ST6GAL1 ST7L STAMBPL1 STARD10 STARD9 STAT2 STEAP1B STK32A STMN2 STRADB STS STXBP4 SUFU SULF1 SULT1E1 SULT2B1 SUPT3H SVEP1 SVIP SWT1 SYCP2 SYNE1 SYNPO2 SYTL2 TADA1 TAF1 TAF4B TAF7L TAFA4 TAFA5 TAGLN3 TAMM41 TANC1 TAPT1 TARBP1 TAS2R10 TAS2R13 TAS2R14 TAS2R19 TAS2R20 TAS2R3 TAS2R31 TASP1 TATDN1 TATDN3 TBC1D19 TBC1D2B TBC1D32 TBC1D4 TBC1D5 TBC1D8 TBX15 TCEA3 TCERG1 TCF12 TCTN1 TDRD3 TEFM TENM1 TERF1 TERT TET1 TEX22 TEX28 TEX9 TFAP2B TFDP2 TFDP3 TFF1 TGFBR3 TGFBR3L TGM1 THADA THAP6 THBS3 THRB THSD4 THUMPD2 TIGD1 TIMM23B TJAP1 TLR3 TM4SF1 TM4SF19 TMA16 TMEM116 TMEM123 TMEM128 TMEM132A TMEM132D TMEM135 TMEM144 TMEM161B TMEM179 TMEM183A TMEM210 TMEM237 TMEM243 TMEM50B TMEM54 TMEM59L TMEM61 TMEM63A TMEM67 TMEM82 TMPRSS11D TMPRSS4 TMSB10 TMTC2 TNFRSF12A TNFRSF19 TNFRSF8 TNKS TNNC2 TNRC6A TNRC6B TNRC6C TNS1 TOGARAM1 TOPBP1 TPM1 TPRG1 TRAF5 TRAK2 TRANK1 TRAPPC13 TRDMT1 TRIM22 TRIM4 TRIM52 TRIM66 TRMT11 TRMT13 TRNT1 TRPC1 TRPM1 TSEN2 TSGA10 TSHZ2 TSPAN7 TSPYL2 TSTD2 TTC12 TTC14 TTC16 TTC21B TTC23 TTC28 TTC8 TTC9 TTC9C TTYH3 TUBA3C TUBB1 TUBE1 TUBGCP3 TULP1 TUNAR TUT4 TXNDC16 TXNIP TYRP1 UBE3D UBN2 UBXN2B UCMA UCP1 UGGT2 UHRF2 ULBP1 ULBP2 ULBP3 ULK4 UNC13D UPP1 UQCC1 URAD USP17L10 USP28 USP30 USP40 USPL1 UTP23 UTP25 UTRN UTS2R UVRAG VAV3 VIT VKORC1 VSTM2B VSTM4 VTI1A VWA1 VWA8 WDPCP WDR19 WDR35 WFIKKN2 WNT1 WNT16 WRN WT1 XKR7 XPC YBX3 YLPM1 ZBED2 ZBED5 ZBTB10 ZBTB20 ZBTB25 ZBTB35 ZBTB37 ZBTB39 ZBTB40 ZBTB41 ZBTB7C ZC2HC1A ZC3H13 ZC3H6 ZCCHC4 ZDHHC15 ZDHHC17 ZEB1 ZEB2 ZFAND4 ZFHX4 ZFP14 ZFP3 ZFP30 ZFP62 ZFP69 ZFP90 ZFP92 ZGRF1 ZKSCAN8 ZMAT1 ZMYM3 ZNF10 ZNF100 ZNF136 ZNF140 ZNF141 ZNF174 ZNF184 ZNF208 ZNF224 ZNF225 ZNF227 ZNF230 ZNF248 ZNF25 ZNF251 ZNF253 ZNF256 ZNF26 ZNF260 ZNF268 ZNF280C ZNF280D ZNF3 ZNF302 ZNF318 ZNF324B ZNF33A ZNF33B ZNF345 ZNF347 ZNF350 ZNF362 ZNF37A ZNF383 ZNF41 ZNF426 ZNF43 ZNF438 ZNF44 ZNF441 ZNF45 ZNF461 ZNF462 ZNF467 ZNF480 ZNF484 ZNF493 ZNF502 ZNF506 ZNF507 ZNF510 ZNF518A ZNF521 ZNF528 ZNF550 ZNF566 ZNF567 ZNF570 ZNF577 ZNF596 ZNF599 ZNF614 ZNF615 ZNF618 ZNF619 ZNF621 ZNF626 ZNF649 ZNF652 ZNF678 ZNF680 ZNF682 ZNF70 ZNF704 ZNF708 ZNF711 ZNF718 ZNF721 ZNF727 ZNF737 ZNF740 ZNF75A ZNF766 ZNF774 ZNF782 ZNF785 ZNF789 ZNF791 ZNF81 ZNF827 ZNF84 ZNF852 ZNF875 ZNHIT6 ZRANB3 ZSCAN16 ZSCAN26 ZSWIM5 ZZZ3
